Paper: PMC11152450
Source: Rummagene, which extracts columns of genes from supplementary tables. Genes are given as human symbols even where the study used another organism, and not in the table's order.

Column: msae100_supplementary_data.pdf-8-Unnamed_2
Genes (5): F13A1, FARS2, LY86, NRN1, RREB1
